Source: Rummagene, which extracts columns of genes from supplementary tables. Genes are given as human symbols even where the study used another organism, and not in the table's order.

Genes (28): ALCAM ANPEP B3GAT1 CD24 CD33 CD34 CD44 CD63 CD82 CDCP1 CXCR4 FUT4 ICAM1 ITGA7 ITGB1 KDR MCAM MET MME NCAM1 NGFR NT5E PECAM1 PTPRC SDC2 SEMA7A THY1 VCAM1
Column: fcell-07-00284.nxml--Unnamed_1
Caption: the promising surface markers that have already been used to enrich human PSC-derived SMPCs (**Table 3**)  Surface markers and their potential to isolate human PSC-derived SMPCsCD10CD11bCD13CD15CD24CD29CD31CD34CD45CD54CD56CD57CD73CD82CD108CD146CD184CD271CD318CD362c-MetErbB3

Genes (6): B3GAT1 ICAM1 MME NCAM1 NGFR NT5E
Column: fcell-07-00284.nxml--Isolated_fractions

Genes (20): ANPEP B3GAT1 CD24 CD34 CD82 CDCP1 CXCR4 FUT4 ICAM1 ITGB1 MCAM MET MME NCAM1 NGFR NT5E PECAM1 PTPRC SDC2 SEMA7A
Column: fcell-07-00284.nxml--Marker

Paper: PMC6890603
